Paper: PMC12697795
Source: Rummagene, which extracts columns of genes from supplementary tables. Genes are given as human symbols even where the study used another organism, and not in the table's order.

Column: ADVS-12-e07718-s001.pdf-5-CXCL10
Genes (6): BATF2 CXCL11 IFIT3 ISG20 OASL UBE2L6

Column: ADVS-12-e07718-s001.pdf-25-Responder_gene_set
Genes (17): AKAP19 APOBEC3G CCL4 DPY19L2 GADD45G GBP5 GZMH KCNAB2 KCNN3 MEF2B MMAA NOTCH1 P2RX1 PRF1 REC8 TOGARAM2 ZAP70

Column: ADVS-12-e07718-s001.pdf-25-Unnamed_0
Genes (17): ARHGAP9 CCL18 CCL3 CD27 CLEC2D FCGR1A GZMB HVCN1 LDLRAD2 MARCO MPZ RSPO3 SEPTIN1 SLC17A9 TAFA5 VILL WNT2B

Column: ADVS-12-e07718-s001.pdf-25-Unnamed_1
Genes (14): ADA2 ADAMTS8 BCL2A1 CCBE1 CD177 DERL3 DLG4 FOXF1 MED13L MICAL1 MTHFD1 PHYHD1 TMEM232 WDFY4

Column: ADVS-12-e07718-s001.pdf-25-Unnamed_2
Genes (21): ACAP1 C3orf62 CD247 CD37 CD38 CDC14A CHIT1 CNN1 COX7A1 FGF14 FMN2 IRF4 LILRB2 LIME1 MZB1 NME5 PNOC POU2AF1 SLAMF8 SLC38A5 TMEM91
